Paper: PMC5454371
Gene lists read by software from the paper's tables and supplementary files (Rummagene). Names were converted to human gene symbols, whatever the organism studied; row order is not kept.

Column: ncomms15353-s4.xlsx-2_5-OverlapGene
Caption: Supplementary Data 3Genes that overlap between epigenetic age acceleration in PFCTX and at least one complex phenotype according to our GWAS overlap analysis
Genes (239): ABCC8, ABHD15, ADAM7, ADAMDEC1, ADCY9, ALKBH5, AMIGO1, ANKRD1, ANKRD13B, AP3D1, ARC, ARHGAP15, ARHGEF18, ATP13A1, ATP5MJ, ATP8B1, ATXN7L2, B3GALNT2, BCL2L14, BLMH, BOLA1, BRD1, C10orf53, C1D, C5AR1, C5AR2, CACFD1, CANX, CAPN7, CBX3, CCDC6, CCDC9, CCZ1, CDH15, CDK10, CHAT, CHD2, CHMP1A, CLDN22, CLPTM1L, CNEP1R1, CORO6, COX10, CRY1, CSNK1G1, CTU2, CXXC5, CYB561D1, CYFIP1, DHX34, DMRTA2, DNAJC11, DPP9, DRG2, DSN1, DYRK1B, ECE1, EFHD1, EIF4E2, EPHA2, EPHA7, ERCC1, ERCC2, ESD, F2RL1, FBL, FCGBP, FCGR2A, FECH, FGF2, FOSB, GABBR2, GALK1, GALNS, GATAD2A, GHR, GIT1, GJA1, GMIP, GNAI3, GPD1, GPR61, GTPBP1, H2AC20, H2AC21, H2BC21, HBM, HBQ1, HBZ, HEATR3, HNF1B, HNRNPA2B1, HOMER1, HRH3, HTR2A, IFNA13, IFNA2, IKZF1, INAFM1, ITGB4, IZUMO4, JMY, JRK, KCNJ11, KCNQ3, KHDC1, KHDC1L, KLC3, KLF13, KLHL8, LHX3, LIMA1, LPIN2, LRP6, MED18, MEGF11, MKLN1, MNX1, MOB3A, MTCL2, MTERF2, MTFMT, MTG2, MTMR11, MUC5B, MYDGF, MYO15A, NCCRP1, NDUFA12, NEK7, NFE2L3, NT5M, OGFRL1, OPA3, OR2C3, OSBPL1A, OSBPL2, PAK4, PDCD7, PDIA4, PEX11G, PGM3, PIAS4, PIEZO1, PIK3R1, PLA2G2C, PMS2, POLR1G, POU6F1, PPIB, PPM1N, PPP1R13L, PREPL, PRSS38, PSMB7, PTCH1, RAD52, RASL12, RBBP8NL, RFX4, RGMA, RIC8B, RNF166, RPL7, RPP30, RTN2, RWDD2A, S100Z, SAP30BP, SAXO5, SEH1L, SESN2, SF3B4, SH3BP5, SHMT1, SIM1, SLC18A3, SLC24A4, SLC2A6, SLC3A1, SLC51B, SLC6A19, SLC6A4, SLFNL1, SMCR8, SNAI3, SNAP47, SNAPC3, SNX1, SNX10, SNX22, SNX8, SPATA2L, SPATA33, SPTBN1, SS18L1, SSH2, SSPN, STRBP, SULT1C2, SULT1C3, SV2A, SYCN, SYPL2, SYT16, TAOK1, TAS2R16, TBC1D14, TBCE, TBXT, TERT, TES, THBS2, THOC3, THSD7A, TIGIT, TIPE1, TMEM106B, TMEM263, TP53I13, TRIM27, TSC22D2, TSKU, TSPAN15, USP17L2, VASP, VPS9D1, XCR1, ZBED2, ZNF101, ZNF12, ZNF282, ZNF311, ZNF398, ZNF425, ZNF430, ZNF778, ZNF786, ZNF80

Column: ncomms15353-s3.xlsx-2_5-OverlapGene
Caption: Supplementary Data 2Genes that overlap between epigenetic age acceleration in ALL and at least one complex phenotype according to our GWAS overlap analysis
Genes (220): ABCC10, ABHD1, ABHD15, ACACB, ACP3, ACTL9, ADCY9, ADGRF3, ADRA1B, ALKBH2, ANKRD13B, APLP1, ASB4, B3GALNT1, BAIAP2, BDH1, BLMH, BMPR1A, C1D, CACNB4, CACNG3, CAPNS1, CARD9, CATSPERB, CBLN1, CBY1, CC2D1A, CCDC117, CCDC82, CEACAM20, CFH, CFHR2, CFHR4, CFHR5, CGREF1, CHEK2, CHID1, CORO6, COX7A1, CROCC, CRYGA, CRYGB, CRYGC, CRYGD, CSNK1G1, CYP2C9, DCAF15, DDX47, DGKQ, DLK2, DMC1, DNAJC11, DNLZ, DNMT1, DPH1, DST, ECE1, ECH1, EFHD1, EIF3G, EIF4E2, EIF4ENIF1, ELK3, EMILIN1, ENTR1, EPB41L3, EPDR1, ERC1, ESD, EXOC1, FAM20C, FBXO3, FBXO33, FBXW10, FECH, FFAR2, FGF2, GCC2, GIT1, GPD2, GPR37, GPSM1, GRAP, HEATR3, HERC2, HIC1, HOMER1, HSCB, HTR2A, IFT38, ITGB6, JMY, JRKL, KATNB1, KCNK7, KCTD8, KHK, KIFC3, KIRREL2, KLRB1, LHX9, LILRA1, LILRA2, LIN9, LIX1, LTBP1, LTBP3, LY75, MAPK7, MDGA1, MFAP4, MRAS, MRPL4, MRTFB, MYO18A, MYOC, NFATC2IP, NKAIN1, NME8, NPHS1, NUDT6, NWD2, OPN5, OR14J1, OR2B3, OR2J2, OR2J3, OR5V1, OR6V1, OR9A2, OSGIN2, OVCA2, P2RY11, PAX5, PDE3B, PDIA4, PDK4, PGCKA1, PI4K2B, PIP5K1A, PIPOX, PITPNB, PLA2G2C, PLCH1, PMPCA, PODNL1, POLR2A, PPIB, PPM1L, PREB, PREPL, PRODH2, PRR30, PSMA1, PWWP2A, PXDN, RASSF6, RFX1, RFX4, RIC8B, RIOK2, RPA1, RPP25L, RRM2B, RTN4RL1, S1PR2, SCYL1, SERINC3, SFI1, SFT2D1, SFTPD, SLC35G6, SLC3A1, SLC6A4, SLITRK1, SNAPC4, SNCG, SNX1, SNX22, SPAG9, SSH2, STK35, SULT1C2, SULT1C3, SYT16, TBCB, TCF23, TCIM, TENT4B, TIGD1, TIMELESS, TP53I13, TPO, TRH, TRIM27, TTC29, TVP23B, UBE2W, UBR5, UNG, USP30, VPS35L, VPS72, WAC, WDR37, XBP1, ZBTB4, ZNF146, ZNF180, ZNF282, ZNF311, ZNF383, ZNF398, ZNF425, ZNF430, ZNF565, ZNF786, ZNF844, ZNF878, ZSCAN20

Column: ncomms15353-s5.xlsx-2_5-OverlapGene
Caption: Supplementary Data 4Genes that relate to the proportion of neurons in PFCTX and to at least one age-related disease according to the GWAS overlap analysis
Genes (246): ABCC3, ABTB2, ACTG1, ACTR1A, ACVR1C, AGER, AGPAT1, AKAP11, AKR1C1, AMY1A, ANKRD40, ANKRD40CL, ANKS1A, AP3M1, ARHGAP32, ARHGEF17, ARHGEF5, ASCC1, ASPN, ATP13A2, ATP6V1G2, ATXN3, BAHCC1, BBS7, BLTP3A, BRI3, C10orf95, C1orf198, C2, CACNG3, CALCR, CAPG, CCDC66, CCND1, CCZ1B, CD2BP2, CENPP, CEP57L1, CFB, CGNL1, CLDN4, CNKSR3, COL1A1, CROCC, CSNK1D, CUEDC2, DDX39B, DEFA1B, DEFA5, DEFB116, DEFB118, DEFB119, DGKH, DHRS12, DLG1, DNAJC11, DPCD, DSE, DSN1, ECM2, EHMT2, ENDOG, FANCL, FBLN7, FBXL15, FBXO45, FDX2, FEM1B, FES, FGF19, FGFR1, FSTL3, GALK1, GCOM1, GLI2, GLT8D2, GOLGA8A, GOLGA8B, GPR68, GPSM3, H3-3B, HDDC3, HES5, HRH1, HSP90B1, HSPA1A, HSPA1B, HSPA1L, ICAM3, ICAM4, IER2, ILF3, ILRUN, INTS2, IRF9, ITGB4, JCAD, JMJD1C, KCNA2, KLHL21, KYAT1, LETM2, LILRB1, LSM2, LST1, LTA, LTB, LTO1, LUC7L3, LYZL4, MAN2A2, MCCD1, MDM2, MED13, METTL16, METTL27, METTL5, MFAP2, MIF, MNS1, MON2, MYH13, MYL11, MYT1, NAT10, NELFE, NETO1, NEU1, NFKBIL1, NOTCH4, NPBWR2, NSD3, NT5DC1, NUDT19, OPTC, P2RY2, P2RY6, PACSIN1, PALM, PANK4, PBX2, PDE3A, PHF13, PHTF2, PIAS1, PLCG1, PLCH2, POLL, PPM1H, PPP1R9B, PRC1, PRELP, PRSS38, PSD, PUM2, RAVER1, RCCD1, RNF5, RPL38, RPS29, RPS6KB1, SACK1F, SAP30BP, SETBP1, SGCA, SH2D6, SH3RF1, SHMT1, SIM1, SLC16A3, SLC2A11, SLC44A4, SLC68A1, SLC71A1, SLCO1C1, SMIM43, SNAP47, SNRPC, SORBS2, SPAG11A, SPDEF, SPOCK2, SPOUT1, SPRED2, SRSF4, SSB, SSH2, STX10, SULT1C2, SYN2, TACC2, TAF11, TAFA5, TASOR, TBC1D10B, TBC1D13, TDG, TFRC, THAP3, THOC3, TICAM2, TIMP4, TMED7, TMED7-TICAM2, TMEM106B, TMEM200B, TMEM270, TMEM87B, TMTC2, TNF, TNFRSF14, TNFRSF18, TNFRSF4, TOP1, TP53AIP1, TPCN2, TRIP11, TSEN2, TSPYL4, TTLL10, TTYH2, TUBD1, TXNDC12, TYK2, UNC45A, UNK, UQCC6, USP15, USP6, VCL, VSTM2A, WDFY2, WIPF1, ZBTB12, ZER1, ZFP69, ZGLP1, ZHX3, ZNF205, ZNF213, ZNF232, ZNF254, ZNF594, ZNF638, ZNF684, ZSCAN10
